Gene lists read by software from the paper's tables and supplementary files (Rummagene). Names were converted to human gene symbols, whatever the organism studied; row order is not kept.

Genes (9): ALCAM, CD9, EPHA2, IL15RA, IL9R, LILRA2, NT5E, TNFRSF10C, TNFSF4
Column: biomedicines-10-01983.nxml--Protein_Marker; biomedicines-10-01983.nxml--Gene_Name
Caption: a candidate list of the top 10 markers expressed across all three cell lines (**Table 1**)  Top 10 surface markers expressed on all CTC lines with more than 30% of one of the cell lines expressing the marker. The percentage positive fractions of each CTC line are indicatedLILRA2ALCAMMICA/MICBCD9EPHA2TNFSF4IL9RNT5ETNFRSF10CIL15RA

Paper: PMC9405826
